Paper: PMC10568388
Source: Rummagene, which extracts columns of genes from supplementary tables. Genes are given as human symbols even where the study used another organism, and not in the table's order.

Column: MGG3-11-e2259-s001.docx-0-Gene
Caption: Table S3  Click here for additional data file
Genes (26): AP1S2 APEX1 CAT CDKN2A CXCL8 FAS FASLG GPX1 HAL IFNG IL10 IL12B IL1A IL1B IL1RN IL2 IL23A IL4 IL6 MC1R NOS1 NOS2 TNF VDR XPC XRCC1
